Paper: PMC6516711
Gene lists read by software from the paper's tables and supplementary files (Rummagene). Names were converted to human gene symbols, whatever the organism studied; row order is not kept.

Column: oncotarget-10-3183.nxml--Gene_symbol
Caption: and NM1. All 165 DEGs are provided in Supplementary Tables 2–8 for each group. **Table 2**  DEGs observed in 2 groupsGNG11NRGNHIST1H1CITGB3GNAZC5orf4RHOBITGA2BHIST1H3BTUBA8ENST00000299289THC2400010THC2317149CITED4C21orf66USP34ZFP36PPP1R15ACD104030THC2400121
Genes (15): CITED4, FAXDC2, GNAZ, GNG11, H1-2, H3C2, ITGA2B, ITGB3, NRGN, PAXBP1, PPP1R15A, RHOB, TUBA8, USP34, ZFP36
